Paper: PMC11945353
Gene lists read by software from the paper's tables and supplementary files (Rummagene). Names were converted to human gene symbols, whatever the organism studied; row order is not kept.

Column: vaccines-13-00261.nxml-Table_2-GeneSymbol
Genes (9): IL1B SAA2 C2 IL6 AIF1 CCL2 GZMB TIMP1 TNF
